Paper: PMC7266948
Gene lists read by software from the paper's tables and supplementary files (Rummagene). Names were converted to human gene symbols, whatever the organism studied; row order is not kept.

Column: Table_3.XLS-PPD-PCR-P_vs_HC-Unnamed_6
Caption: <0.67; q < 0.05 (all of the DEGs are listed in Supplementary Tables 2, **3**)  Click here for additional data file
Genes (1564): GRK5, FGD2, CCPG1, ZNF668, RBM43, EBI3, ANKRD33B, NDOR1, TMEM51, TUBB6, GGPS1, IPO4, GTPBP3, KIF27, ANXA6, GPR31, MSANTD4, LRP3, ARID3A, TRPC1, TSPYL4, A2M, S100A13, IFTAP, CD3G, SERTAD3, WAC, ZNF598, RETN, SMIM14, MFHAS1, KRCC1, SLC20A2, MFN2, PPP2R5A, CX3CR1, RAB33B, ROM1, NIPAL1, FKBP3, BOP1, SLC39A14, DUSP4, TARP, NFKBIE, WRNIP1, PLXNA2, MZB1, CHCHD7, LYPLAL1, TMED10, ARHGAP10, STK26, MMUT, AGPAT2, DUSP6, RWDD1, RAB19, GEM, MAPKBP1, UBA3, NR1H3, ZBTB44, B3GALT6, SKIC8, SEC63, LFNG, FBP1, AMN, RAB28, TSPAN3, ECM2, LAPTM4A, UTP20, NRIP3, TCOF1, ESPL1, ENPP1, TCF4, MYL12A, PIK3AP1, TDRD3, RAI14, POLR1G, H2AC14, VPS18, BATF2, A4GALT, OSBPL6, SNRNP70, PLA2G12A, GPR84, SYNE3, CCDC88B, NOLC1, TUT1, MDN1, ITFG1, FBXO7, IL1RN, CD1D, DUSP2, CETN2, RAB11FIP1, ZNF202, VXN, TRIM38, PTGER2, TFEB, BCL2, FADS3, HPGD, TSPAN6, LTA4H, MFNG, ABCB8, PCED1B, CCDC112, TNFAIP2, SNAP29, P3H1, CPT1C, PROM1, QKI, RABL3, FUT4, PDE9A, MIGA2, CAPN15, TPMT, NOCT, FSTL1, H2BC9, VPS29, UBE2B, S1PR1, DR1, RBX1, OSBPL3, FST, PITRM1, BATF, GIMAP4, DAZAP2, ADHFE1, CYFIP1, NRAS, SERPINB9, CYSLTR2, IFT57, GATM, RPAP3, IFRD2, PREB, TMT1A, SOBP, VCAM1, ANTKMT, DNPH1, CTPS1, GOLGA7, CCSER2, ERAP1, MORC2, TMEM59, NELFA, PRKD3, REXO4, LETM1, SUGP2, TH, TAF7, IL21R, USP1, ALPK2, GTF2A2, OSTM1, SIGLEC10, UCK2, CXCR4, TNFSF10, GOLGA2, KLF11, UFL1, GSTM3, RBM7, STAG2, TIE1, FAM114A2, AFDN, MIMS2, HIRA, RLF, SBNO2, KHSRP, TAF1C, CDIN1, CDC50A, TTLL12, ZNF277, BEX2, PDE1B, TBC1D8, PIGK, SCML4, RASSF4, IER3, MRPS21, CCNG1, TRERF1, CFAP36, PPP1R3C, RGS19, EME2, GADD45A, PPAN, SAFB2, POLR3D, TSPAN4, CTU2, CSRNP1, PNRC1, WDR18, LRWD1, GIMAP1-GIMAP5, GRAMD1B, ADCY6, APOM, RRP12, PTPN23, DTL, CISH, MYL12B, PSMA1, PALM, FIS1, FSCN1, PCNT, BATF3, SLC19A1, OTULINL, TTYH3, CD247, RRAGA, TTC39C, FAM107B, DYM, GNG2, MDFI, LMNB1, UCKL1, SEPTIN6, GPN2, ZNF148, PLK3, ZNF74, MVK, PIK3C2B, PDE4B, RRP1B, SLX9, CXCL9, CD2AP, VTA1, ASMTL, CREBL2, DEPDC7, TMEM14C, HK2, SOD1, MCOLN3, LTA, ZBTB7A, MGST1, PPP1CC, PPP1R3B, PGP, SLC41A1, PIM3, TMEM167B, SMARCA1, RPA2, SELENOK, CXCR5, PLEK, RPL19, SLC2A1, RBL2, CA5B, HERC2, ANXA7, TIMP1, PXDC1, RILPL2, PPARGC1B, CYP27B1, TNFSF9, KBTBD3, PTGR1, RADIL, ICE1, LLPH, BICDL2, RRP1, PRKRA, PTER, GALNT3, PLD4, DYNLT3, PGRMC1, EPC2, DTX2, FNBP4, RAD21, CSF2RA, BMPR2, CYTIP, TMEM158, SSBP3, IFT22, AFTPH, MOB4, DTX1, SLAMF1, EGR3, DNAAF5, NOM1, H2BC5, CCND2, CACNB3, SDCBP, TSNAX, CRIM1, FLT3LG, SPART, NCBP2, PROKR1, GTF2H5, C4orf46, FRMD6, ZNHIT2, ARL4A, ARL6IP5, PTS, CDC50B, RBM45, ENY2, KIAA1671, PREX1, IKBKG, CYLD, ZBTB42, EID1, MORN2, HMGB2, DDIT4, ETS1, IFIT3, HMGB1, DUSP19, RHBDD3, SF3B6, RAD54L, DAPK2, DOT1L, IL12B, HIVEP2, SCCPDH, LGALS3, GMPPB, RAB40C, REEP5, GADD45B, ANO6, PGM2L1, CZIB, PPP1R12C, CBR3, EIF3E, UEVLD, PYGL, MTFMT, DENND4B, TENT4B, CETN3, GMCL1, SCD5, TMPRSS6, SLC7A3, PURB, ERBB3, POP1, NET1, SEMA7A, CAD, HYOU1, RAB4A, RCC1L, CEP250, SMAGP, ZNF711, CCL20, SLCO4A1, SMIM20, NR4A1, ARHGAP25, USP18, ADCY7, AGPS, CMC1, ERP44, RABIF, PARM1, BHLHA15, ZMYM1, BLCAP, RBMS2, SARAF, ADGRG5, KCNMB4, ADCK5, WDR62, TNFSF13B, RUBCN, TBC1D30, CDS2, TMEM156, RHEX, E4F1, ZNF513, ABCA3, NUCB2, IKZF5, LSS, ARFIP1, STN1, NAAA, CRB2, HMGB3, RRP9, PLGRKT, HIC2, UPB1, CLCN7, TNFRSF21, RAP2B, EPAS1, PTP4A2, CRYZL1, SMAD4, FCRLA, POU2AF1, SNX14, PDK3, MBD1, ALDH7A1, FAM204A, BEGAIN, CHURC1, PARK7, CD1A, RBM25, RASGEF1B, CKAP4, TCP11L2, CKB, TREM1, EGR2, MSH2, HACD4, KPNA4, EIF3H, TLR7, ATP2B4, TNFRSF8, PLAGL2, RBM23, RABEP2, C11orf58, HADHB, ABCD3, IGFBP3, WDR24, RNF146, COMMD3-BMI1, NOL6, NCF1, TFEC, FLVCR1, PIDD1, FAM111B, BBS9, DTD1, LEPROTL1, TMEM128, HMGXB3, GABPB1, SYNE2, PPP3R1, RASGRP3, MOCS2, POLE, RNF126, ARHGEF2, TGIF1, PSD4, GZMB, SLC49A3, PSENEN, KCNK6, ZNF324, RELL1, WDR70, GATD1, ULK3, SLC25A51, RPS3A, EBF1, INTS5, CEP164, PAK6, TRIM27, FAM167A, ELOB, ZNF276, PTGIR, ZC3HAV1, CRY1, TRAF2, C1orf159, TOP2B, LENG8, ABCA7, RNF144B, RORC, STK17B, ECM1, NME7, CARD11, ARPC3, RABL6, ZC2HC1A, TMEM201, GNG10, DOCK11, COA8, ELAPOR2, PACSIN1, GRIPAP1, AP3M2, CPNE2, NRROS, MYO1E, SNTB1, OGN, SYT11, CAPN2, ARPC5, MUS81, CYBB, ZNF280D, TRMT2A, NUDCD1, SEMA4A, RBMX2, AMN1, CXCL12, GP2, MTG1, CHIC2, MARCHF1, ATG12, EAPP, ATP13A1, LRP11, ITGA4, ARHGEF10L, NCLN, TTC33, BCL2L15, ERGIC3, XRCC4, RNF103, ATF3, UBE2S, DLL4, KYAT3, CROCC, TLE2, DIDO1, RPL22, TRMT61A, FAM32A, SEMA4F, GATA3, ISCA1, MICOS13, ARPP19, IER5L, ZC3H4, SNRPB2, GAS6, STAMBPL1, NDUFA5, DDX50, STK38, RRP8, FCRL3, SNAPC4, EGR1, RDH13, CSGALNACT1, ACADS, NCALD, RNF130, ORMDL2, RIN2, EMILIN2, CLDN3, DPP7, ZBTB1, CYP4V2, TPRKB, RARRES2, CYB5A, CNOT6L, HMGN1, ZFX, RIT1, SAA1, GOLPH3L, CHLSN, FCRL5, ZNF569, LIMD1, JUNB, FAM151B, GLUL, IFITM10, UQCRC2, URB2, ST14, ZNF296, REPIN1, TNFRSF6B, ATP6V1D, ORC1, HPS1, INSYN1, TMEM50B, PURA, ANKRA2, IL1RAP, ZNF639, KIAA0513, ACAT1, GINM1, YEATS4, H3C10, TUBA1A, LOC102724334, NCF2, SYTL3, ARL11, CFB, PSMB7, CD96, MICU2, TJP3, CORO2A, GGA2, STEEP1, IRF5, FAR2, NCK1, SOS2, MARCHF7, MEAF6, EIF3M, ALKBH8, SMG5, BCL2L1, TNFRSF9, IL4, EPN1, H2BC13, JARID2, EPHX1, ZNF462, ESM1, POLRMT, AP1AR, VMA21, IL2RG, CCDC102A, ZNF787, RPL17, URB1, PIK3R3, GNPDA1, PLRG1, BCORL1, METTL3, CSRP2, SETMAR, ERBIN, NSMCE4A, GMEB2, COL27A1, CCDC86, C2CD4B, TRIB3, KCTD5, MCM2, RASGEF1A, SCAMP5, GPR155, ZMIZ1, PRAG1, FARSA, SNRPG, ZNF419, NRP2, MORF4L1, IRF7, CXCR3, MX2, TMED5, SLC15A3, UFC1, SERTAD1, HBP1, MS4A8, SLC17A9, CMPK1, PF4, TSPAN33, H2BC12, MAP3K8, MTURN, ICAM1, MAP7D1, S100A10, ABL1, TUBGCP4, FBXO31, TIPARP, NFKBID, SP3, ABHD13, CNOT6, SHOC2, SPP1, RMND5A, SCYL2, TM9SF2, TREX1, TRAP1, PNPLA7, CYP20A1, ATN1, WDFY4, ORMDL1, PCDH1, ANO10, IGSF8, SNW1, MMP9, SMC5, PCMTD1, ZC3H12A, TAB2, HSPB8, CD40, FES, MTSS2, PYGM, IRAK1, ZNF689, SEMA4B, TOR4A, PDIA3, LIMK1, ST3GAL6, CDIP1, QPCT, MSC, KMT2B, AP5Z1, NOP2, SLC25A24, PLP2, CHMP3, LSM14A, EP400, CADM1, RBKS, ZNF503, CCDC90B, RHOU, XPOT, MCM3, WDR91, TM6SF1, SPAST, TMEM263, DNAJC8, GKAP1, FASLG, FABP5, PPP1R18, MAFF, SGCE, HIVEP3, PLAUR, KIF2A, HDAC4, FXR1, POLE3, CIITA, GCC2, HDAC8, SLC16A7, ADRB1, DBT, PLEKHF2, ATP6V1G1, LSM5, SH3BP2, ITGA6, IRF4, RELT, SH2D1A, SLC5A6, CIAO3, TNFRSF11B, BZW1, OXCT1, CYP3A4, ARMC6, IL17RC, MROH6, MGST3, KIDINS220, TMX1, CCNC, ZDHHC14, SCAP, CSF2, PPP1R26, ARL2BP, SH3BGRL, PRPF18, ARID5A, YPEL5, DAPL1, AGRN, PLXNA1, SYAP1, PPP1R37, SUB1, CD164, FAM193B, SUMO1, LRRC8C, HGH1, PRXL2A, C1GALT1, USP49, ARGLU1, SMIM19, CSGALNACT2, DYRK1B, KIAA1143, ELF3, NPAT, ADD3, OGT, CARD9, ZNF608, SSBP2, PTPRH, GARIN4, SMIM1, TXNDC12, RAP2A, ULK1, PDE4D, PPIH, LANCL1, ZNF408, MAT2B, TMEM14A, H2AX, REV3L, P2RY6, ALDH5A1, PDE3B, SART3, CCND1, FZD5, CEP20, IRAG2, KLHDC8B, ARID2, TAX1BP1, TRIM8, PUS1, IL9R, PKMYT1, ARL14EP, DIRAS2, NOD1, SYTL2, NDUFA3, SLC29A1, ABHD10, NSMF, ALAS2, GNAI3, PPRC1, MED4, KIT, EPB41, CSRNP2, CILK1, RREB1, CCNI, RAB11A, RIPOR3, GLRX, SLC7A5, USP20, TELO2, SIPA1L3, CCNL2, MAP1LC3B, SPATA2L, NCKAP1, GRAMD1A, DCLK3, IGHMBP2, GSN, ABHD2, ST13, TMEM223, DBF4, IDNK, RGS16, MYADM, SH2B2, CNIH1, C5orf15, RCAN3, FUT8, SCO2, HTT, LONP1, CD151, GFI1, SRM, IL13, TCAF1, SURF6, RNASE4, CCDC3, UHRF1, SGPP1, C1RL, HDAC1, TNFAIP8, KCTD13, TCF12, ZNF205, HSDL2, ANXA5, LRRC8D, H2AZ2, BCL11B, ADM, SERPINB8, EYA2, CHMP2B, BCKDHB, VPS26A, CWC15, ACTR10, CMTM7, ADIRF, ISG20L2, CERS1, CSNK1G3, GALNT1, SLC4A4, PALM2AKAP2, RASSF3, PLK2, HLA-DQB1, GABARAPL2, UPP1, ITPR3, IL17A, BNIP3L, NDUFB4, PIK3R1, DDX54, ATG4C, PNRC2, CCER2, RIOK3, TUSC1, COG6, IL7R, THAP3, RHBDF1, HLX, CAT, TMEM9B, SUCLA2, ETFRF1, PPP1R35, RTRAF, PTGER4, ZCRB1, FBLIM1, PSTPIP2, SNX2, PPM1A, CIAO2A, SH3TC1, ABTB2, ADAM10, SLC25A22, ITGAD, EEF2K, TLR9, ANXA1, SNAI1, SIVA1, DHX34, ITM2C, RERE, PLCL1, TINAGL1, MYBL2, SNRPF, CD19, RSAD2, CDKN1A, PCNA, NOC4L, CDK6, GALE, SRF, TMBIM4, FASTK, TMUB1, FANCD2OS, THAP7, ZBTB32, TRAFD1, PIEZO1, IER3IP1, ZNF354A, CARD6, IL17F, SRI, ABCB1, ZNF217, TANK, PPARG, SLC45A4, SRP54, SRSF11, TMEM50A, TCF7, COMMD1, FH, GALM, BYSL, ATG14, SH2B3, DYNC1I2, STARD8, USP3, SUOX, TEX264, NOP14, C3, TCN2, YIPF3, TMCC2, SMOX, CLEC4A, TMCC3, CACFD1, IVNS1ABP, MATR3, ANKRD11, PYGO1, CISD2, SLC27A3, RO60, BRD9, CSF2RB, EHBP1L1, ICAM3, CBLC, P2RY10, SLC38A11, TMEM145, HLA-DQA2, ECHDC1, EML4, PRKAA1, DHX37, FYN, F2R, HEMK1, C12orf57, GNPTAB, LMTK2, DALRD3, SNX25, LIG1, NDFIP1, ST3GAL1, DERL3, OSM, SCIN, MMADHC, TRAT1, N4BP2L2, KLC2, LIN52, CRLS1, EARS2, VCL, AEN, TNFRSF25, CNTFR, INTS1, CERT1, DNAJC10, HERPUD2, MAGEF1, MFSD1, GNAI1, TBL3, PTK2B, ATP11B, HSD17B11, MGLL, SMDT1, GARNL3, MAGT1, PLIN3, GBP5, HINT2, EEPD1, PITPNM2, SAMSN1, ALAS1, PSIP1, SPRY1, ASB2, TXNIP, TNF, ZBTB17, ANXA4, TMEM170A, APOBR, ATXN1, SPIB, CD40LG, PLEKHB2, DENND5B, FADD, ZNF444, LIN7C, SDF2L1, TMEM230, SCAF1, H2AC1, CHAF1A, RUSC2, C1orf21, PARP14, METTL13, LMNB2, CDC25A, LMBRD1, SOCS5, ACKR3, DHX16, PROCR, TNS3, CREB3L1, TRIM35, SLK, TRAF1, AMPD2, FOXS1, HEATR5B, H2AC17, LAMA4, COPS5, RRM2, CRIP1, PTP4A3, SLC1A5, CCDC14, DNAJC3, ZC3H12D, CPT1A, CXCR2, LBR, DENND2B, IQGAP2, CSDC2, NOS1AP, CAMKK2, IGFLR1, SOX5, SEPTIN7, MLLT1, PCMTD2, LOXL1, SSH3, CMIP, ATOSA, PDCD7, ZNF576, SPCS1, SERINC1, DYSF, CEMIP2, ALDH9A1, FBXL18, KLHL21, ARLN, QTRT1, CRIPT, FEN1, SPINT2, GRWD1, NAV3, WASHC3, TXNRD3, CD9, BCAP29, CFAP298, CASP6, H3C3, ZNF574, MRC1, ACOT9, TMEM167A, RADX, NXT2, ADAR, UBLCP1, ATP6V1F, LTBP1, SELENOT, LAX1, FOSL1, THSD1, PARP3, UBE2D2, PHLPP1, RRM2B, HEBP1, WDR76, CDYL2, PPP2CA, ZNF526, PTPN1, GAB2, FBXW5, CPPED1, DYNC2I1, HSF4, DPH2, PLCG2, LINGO4, SLC7A1, ADAM19, VPS36, ATG4B, ACOT13, DUSP5, FAM13B, TRMT1, PAIP2, SUPT3H, CDKN2A, ARHGAP24, HSD17B7, ATG16L2, C18orf32, REXO1, VSIR, PDGFRB, ARRDC3, POLG, RECQL4, LYSET, ELL3, CCL22, MAFK, CD22, PAX5, CYB561A3, CDC25B, SKIL, ZFYVE26, DTNB, UBN1, CDC42, RAMP3, TBL1XR1, C1GALT1C1, PPM1F, DGAT1, GTF2B, CRIP3, SOX13, MANEA, SKP1, IL16, PPFIA1, SPIN1, SH3YL1, NUP210, ZC3H18, CNOT3, PEX6, VDR, RAP1B, LRRK1, PCNP, NAA20, TOB2, MTERF4, FSTL3, ARL6IP4, SSX2IP, YWHAG, GON7, POLD1, KAT2B, PDE6D, PVRIG, PDCD1, EOMES, GSE1, EXOC6, NAGPA, SERINC3, SYF2, BPNT1, DENND10, ZDHHC4, BLTP3A, PI4K2B, TOMM40, DDX56, TPT1, NOTCH1, CTU1, ZNF184, PDK1, SKAP2, SPON2, PPP1CB, UGDH, TRAM1, OSTC, JAM3, NR4A3, C1QTNF6, HPDL, TSLIG1, LNPEP, SERPINE2, MYC, RNF5, DDX51, ZMYND19, MED22, ADO, SPPL2A, NEK7, CREBZF, RANBP1, EXOC8, NFU1, TNFRSF4, SLC27A2, CD48, RAD50, STMN1, FTO, EML2, CCDC9, TMED1, LIF, CYP27A1, RNF125, THOP1, CCDC59, PHACTR1, RNF144A, BRAT1, CDC42SE2, MSL3, YWHAZ, RBMS1, FURIN, TMPO, CIBAR1, DOK3, PRKCQ, CBFA2T3, CREG1, ZDHHC20, TSPAN31, ITPRIP, HERC5, ABTB1, CCDC181, TFRC, NCF4, PHACTR2, SBDS, SLC9B2, NOP10, AMT, MRPS15, ATP9A, CPNE3, PRDX6, PKN2, KLHL17, APOBEC3B, LRRC32, FRMD4A, TPM2, ZBP1, PPP4R3B, SMARCA4, BLK, PSD3, RCOR3, IFNG, MS4A1, KCNT1, PTPN2, CDKN1B, HPS4, YIPF6, FLT3, MED26, DNAJC19, CCDC187, LRIF1, NIBAN2, SRGAP2, DHX30, SCRIB, RAB3A, STXBP3, ATP13A3, ATG4A, SRGN, IRF8, IER5, APP, MLLT3, MFSD2A, CHRAC1, RTL8C, BICDL1, EMC7, JCHAIN, CBLN3, MCMBP, RNF13, SFXN3, SRGAP1, HMGXB4, ENG, ATF1, SCP2, SAP18, PTP4A1, XPC, ROMO1, RPS6KA3, PDE7B, CAB39, TNIP2, PFN2, CASTOR2, CD83, NPC2, HAT1, NSUN5, BABAM2, GRK3, CUL5, HP1BP3, ACADM, LUC7L, ID1, CCDC18, VSTM4, TP53INP1, P2RY8, TICAM1, MED20, CRTC3, TGFBI, ZWINT, PSMB4, ARC, GPCPD1, ZNF800, IL10RA, D2HGDH, TRABD, AKR7A2, ZRANB1, NDUFB5, NAE1, IQSEC1, TNFRSF18, LRP1, ATP6AP2, CTDSPL2, TGM2, RGS10, UBL3, RAP2C, OCIAD1, RNF115, NOP9, TSSC4, CEP89, RPL36, EDEM2, PLA2G7, LMNA, SOCS1, PPIB, RSU1, IRF2, E2F1, EMC2, GOLM2, ASAP2, VEGFC, THEMIS2

Column: Table_3.XLS-PPD-PCR-N_vs_HC-Unnamed_6
Caption: <0.67; q < 0.05 (all of the DEGs are listed in Supplementary Tables 2, **3**)  Click here for additional data file
Genes (215): ALDH3B1, AIF1, IL1R2, TMEM51, CTSL, MEFV, PLEKHG3, IL1A, PLEKHF2, ATF3, CYP27B1, NRN1, SCAMP5, SLC49A3, PAM, APOBEC3A, KLHL8, MAFF, ALAS1, CDC42EP2, DOCK4, PTAFR, LTB4R, TBXAS1, CHI3L1, MMP19, AMPD3, MS4A7, IL17RC, SEPTIN5, CD63, THEMIS2, ACVRL1, RASGRP4, DLL1, DPP7, DLEC1, ACSL6, NACC2, ANKRD22, RBPMS, CTSK, CSF2RB, RASA4, TIPARP, BATF3, HTRA1, RADX, TIMP1, ERAP1, GGT5, CMKLR1, CYP1B1, P4HA1, PLXDC2, ABCA3, SDC4, IL27, BMP1, GZMB, TNFAIP2, EHD4, ETS2, SEMA4F, PLXNA1, FES, NLRP12, CDC42BPB, SDS, MAFB, MRC1, PNPLA8, ZCCHC14, CFD, BNIP3, MYBPH, SLC1A5, IL17REL, FCAR, NLRC4, IER3, CCR1, RAB3IL1, AK4, NRP1, CLDN1, SLAMF8, IL13RA1, PF4, SKAP2, SERPINB8, SEMA4C, THBS1, IL17A, IL22, CSF1R, DCBLD1, ENPP2, TNIP3, CTNND1, ERMARD, ACER3, GK, GPAT3, TPM4, PNPLA7, P2RY1, RBM47, MOCOS, CLN3, CCBE1, CTSZ, CD14, XDH, G0S2, NINJ1, HBEGF, MORN3, SLC8B1, CDA, TCN2, ADM, DYSF, ECM1, SLC11A1, NQO2, RAB7B, ABCA1, SNRPG, PSTPIP2, EMILIN2, PARP3, ZFHX3, TM4SF19, F13A1, IL1RAP, ADAM8, LILRB5, EHBP1L1, FCER1G, HLA-DQA2, ITGAM, CNN3, MZB1, MARCHF1, ADAMTS2, IFNG, MMP14, SLC39A8, MPZL1, PYGO1, RAB20, TGM1, RGL1, DLC1, IL1R1, HSF4, ICAM1, IGFLR1, DUSP6, AGPAT2, BATF2, CXCL2, RAPH1, MEIS3, SLC2A6, TFEC, HLX, APOE, PPP1R3C, IL17F, TCIRG1, TBC1D9, PLD3, EMP1, TLR4, TXNRD3, CLCN7, LTA, LRRC25, DUSP1, FGF18, HPGD, AMT, NAPRT, SLC13A3, TGFBI, CTSH, SH3PXD2B, SIRPA, NRP2, VCAN, SEMA6A, FOS, CD163, STEAP3, LTBR, SELENON, C5AR1, LTBP4, SORT1, PDXK, FCGR2B, TREM1, GSDME, ALDH7A1, FCGR1A, FOSB, NAIP, TLR2, DRAM1, LPAR3, LRP1, CFP, SAA1

Column: Table_3.XLS-PPD_bTB_PCR-P_vs_-N-Unnamed_6
Caption: <0.67; q < 0.05 (all of the DEGs are listed in Supplementary Tables 2, **3**)  Click here for additional data file
Genes (474): CD163, LRRC25, DAPK1, VCL, SLC20A2, KLHL8, GFI1, SLC25A22, TREML2, ELL3, ENPP2, MS4A8, SH3PXD2B, LTBP4, TNFAIP2, EMP1, H3C10, ALDH3B1, ABCA1, GAPT, ZNF462, SLK, ASZ1, MAFK, ACVR2B, ADAM8, LAMA4, TNFAIP6, FCER1G, CSF1R, TIMP1, CYB561A3, CYP2J2, RETN, SLC39A8, RAPH1, CROCC, P2RY6, ERO1A, CYP3A5, ARC, ANO10, CCBE1, CD9, S100A10, RNF144B, AK4, TINAGL1, TLR2, CASS4, SLC7A7, PLXDC2, TFEB, MX2, SSBP3, RNF34, ZC3H12D, RASA4, MOCOS, CYP1B1, PRDX5, FGD2, FZD5, CERS6, NQO2, TNIP2, PLA2G7, SERPINB8, IL1RAP, MS4A1, FCGR1A, PDXK, APLP2, CD83, CTSK, NLRP12, L1CAM, TPMT, IL1R2, TNFRSF21, PGRMC1, IQSEC1, JAM3, CDA, CXCL9, RIPOR3, CARD11, CX3CR1, FGL2, ZBTB32, AIF1, CSTB, SLC44A1, LTBR, RGS16, GBP5, ADCY6, SCAF1, ADAMTS2, PLAGL2, CSGALNACT2, JCHAIN, PLAUR, IL13RA1, PTGER2, TNFRSF8, FURIN, CDC25A, NACC2, NRN1, PLCG2, P4HA1, DUSP1, ARHGAP24, TAF1C, CCDC187, SLC7A3, NELL2, CFD, GSDME, CCR4, SELENON, CAMKK2, ACER3, FCRL5, MGLL, TCAF1, RABL6, PRSS23, WLS, SLC16A7, TNF, NT5DC2, PAM, RSAD2, S100A8, CXCL2, C5AR1, NAV3, EGR2, FCRLA, CYP27B1, MCEMP1, CTSS, TRAF2, PHACTR1, MCM2, PRAG1, CRIP1, KLHL14, GARNL3, CMTM7, PGM2L1, HTR7, ITGAM, RBPMS, STOM, IL12B, TGM2, HBEGF, MEFV, RBKS, FGF18, PFN2, SLC31A2, CD63, HSD17B7, ULBP3, CAPN2, EHD4, CXCL8, FAR2, SCD5, SLC29A1, LILRB5, RAP2B, RBMS1, BCL2L1, ANXA4, TNFSF9, ARHGEF10L, CD36, LIF, FLT3, ESM1, DTX1, SEMA7A, FAM167B, THEMIS2, TNFRSF9, MRC1, PALM, GPR84, EGR1, CDC25B, TTYH3, RNF13, SLC7A1, DOCK7, GSE1, RRP9, PPRC1, PIK3AP1, PTAFR, CBFA2T3, F13A1, TMCC3, DCBLD1, DLL1, DHX37, DLL4, H2BC13, LYZ, NR1H3, SPIB, LTB4R, RGS10, SEMA6A, MS4A7, NUCB2, LRRK1, XDH, IL4, NOC4L, ZFHX3, PDE1B, SLC5A6, TSPAN31, SRGN, CCL20, ST14, STAC, E2F1, SERPINB2, MYO1E, CFB, ANKRD22, CXCR5, SERTAD3, UPP1, DUSP4, SEMA4A, RGL1, TRAF1, DLC1, NFKBID, TMEM50A, CDIP1, UFC1, HOMER3, SLC27A2, PDGFRB, CNR2, IFNG, CAPN15, CYP3A4, PAX5, LAPTM4A, LOXL1, SLC11A1, BICDL1, PCDH1, TBC1D8, CD1A, AQP9, GSTM3, TPT1, FADS3, ITM2C, PLCL1, SLC13A3, OTULINL, CSF2, RABEP2, SLC19A1, SURF6, SKAP2, RASGRP3, SIGLEC10, PDE4D, LRP1, CCRL2, NRP1, NPC2, NOCT, REPIN1, PLD4, CNTFR, FBP1, CHI3L1, SNX10, MGST1, NFAM1, CREG1, MMP14, RPL36, IL1A, IGFBP6, TNS3, PVRIG, CSF2RA, HIVEP3, CCND1, IL1R1, HLA-DQB1, VCAN, UHRF1, CCL17, TPM4, CCL22, SERPINB9, SLC9B2, GKAP1, SNTB1, SNX24, LMNB2, DIRAS2, C3AR1, MAFB, CD22, MDN1, CADM1, VLDLR, PLXNA2, FCAR, RARRES2, CFP, PRDX6, PLD3, TARP, ANXA5, OGN, S100A11, FASLG, NIBAN2, CD40LG, ENPP1, TNFRSF4, PRKAA1, CDKN2A, NLRC4, GUCY1B1, CCDC3, DHRS4, OSBPL6, ST3GAL1, CXCR2, VDR, BMPR2, TMEM59, NFKBIE, POU2AF1, PIEZO1, PTX3, RIN2, TLR4, LTA, FCRL3, FSCN1, RASSF4, RASGEF1B, APOBEC3A, TCF4, TMX1, GPCPD1, HERPUD2, PPARGC1B, ADRB1, S100A9, SLAMF8, NRROS, C3, PACSIN1, RBM20, ACHE, TGFBI, H2BC9, SUGP2, C2, KLK1, RERE, SMIM19, TSPAN33, FOXS1, WDFY4, CCDC102A, CTNND1, RSPRY1, HPDL, IL27, TCOF1, TRMT61A, TREM2, CYP20A1, ITPRIP, TBXAS1, LDHA, GPAT3, PAQR8, BCL2, TCF7, SEMA4C, CIITA, NAIP, LPAR3, DAPL1, CD14, RAP2A, PIK3C2B, ATG16L2, ZNF296, NOL4L, NINJ1, SOCS1, MORN3, HCAR3, TNIP3, MMP19, SLAMF1, ETS2, PTPN12, CD151, IL13, EPAS1, SOBP, MLLT1, DRAM1, AGRN, MPZL1, SDS, PSTPIP2, AP2S1, CCR1, IGFBP3, SAA1, H2AC1, A2M, TLR9, TIE1, LANCL1, ASB2, RAB20, VEGFC, C5AR2, EGR3, CMKLR1, SDCBP, RAB3IL1, TBC1D9, SLC25A24, AMPD3, ZBTB7A, DUSP2, SLC2A9, PDE3B, TREM1, IER3IP1, IER5, THBS1, DOT1L, GPR155, H2AC14, TYROBP, GGT5, CDC42BPB, CLEC12A, CISH, HCK, CLN3, ZNF408, AVIL, ALAS2, CALU, RORC

Column: Table_1.DOC-0-Gene_symbol
Caption: × QuantiNova SYBR Green PCR Master Mix (Qiagen), different pairs of 0.7 μM primers (**Supplementary Table 1**)  Click here for additional data file
Genes (22): IFIT1, PSTPIP2, THEMIS2, CYP27B1, THBS1, IFNG, CHI3L1, TLR2, ACTB, CD69, CRP, BCL2, SAA1, IL17A, BCL2L1, IL17F, AMT, TIMP1, LTA, LRP1, CLCN7, TNFAIP2

Column: fvets-07-00295.nxml--Gene
Caption: selected genes was consistent with the log2 (fold-change) values determined by RNA-Seq and qRT-PCR (**Table 1**)  Transcriptional level of 14 randomly selected genes by RNA-seq and qRT-PCRqRT-PCRCD69IFIT1IL17FIL17THBS1AMTCLCN7
Genes (7): PSTPIP2, THEMIS2, LRP1, TIMP1, CYP27B1, SAA1, TNFAIP2

Column: fvets-07-00295.nxml--Unnamed_5
Genes (7): CD69, IFIT1, IL17A, THBS1, AMT, CLCN7, IL17F

Column: Table_2.XLS-unstimulated_bTB_PCR-P_vs_HC-Unnamed_6
Caption: (fold-change >1.5 or <0.67; q < 0.05) (all of the DEGs are listed in **Supplementary Tables 2**)  Click here for additional data file
Genes (259): IER3, SAMD9, TARP, NDFIP2, EPAS1, LPCAT2, LNPEP, TNFRSF11B, SLC27A3, PALM2AKAP2, PLXNA2, KCTD12, IQGAP2, ARRDC3, ARHGEF10L, SOX13, IGFLR1, SEL1L3, ARC, CBFA2T3, CPNE2, CYP27A1, SIGLEC10, PDE4D, PLK2, LTB4R, SH3BP2, ST14, CCNL2, YBX3, SAA1, KNTC1, RARRES2, ATP5IF1, PDLIM4, SAMSN1, FCRL5, MEI1, VPREB3, ULK3, IL18BP, S100A13, SKIL, IFITM10, F2R, OGN, OGT, SEMA3F, DCHS1, SPART, SEMA4B, MED20, CIITA, SLC49A3, CCDC102A, CMTM7, GPR155, DLL4, OTULINL, SERPINB9, PDGFRB, FLT3, SCNN1D, EBI3, UHRF1, C5orf15, SLIT1, MZB1, GAPT, TRPM2, SMIM19, TNS3, ALAS2, F13A1, SUGP2, RAP2A, SULF2, PIEZO1, ZC3HAV1, SERTAD3, CCDC80, CREB3L1, PLIN3, SPP1, SLAMF1, A2M, H2AC1, ASS1, IL17A, LRRK1, CYP1B1, IER5L, ACKR3, MCM2, NIBAN2, RSAD2, CYP3A4, IL9R, FSTL1, CA12, HLA-DQA2, MAP3K8, CDIP1, RUSC2, FAM43A, DAPL1, GBP2, CD69, DENND2B, GBP5, RNF144B, COL1A2, PLCL1, XCL1, AMT, TREM1, HERC6, PELI1, NAPSA, EHD3, LAMA4, ORC1, ATAD1, CHAF1A, ADCY6, CD22, FCRLA, NRP2, ABCB1, SLC20A2, LIF, IL1R2, CCR4, MYH14, FGD2, CYB561A3, IL22, NRN1, ELK4, TH, FADS3, CAPSL, KCNT1, H2BC13, THBD, ABHD2, RIN2, APOBR, RASGRP4, TBC1D8, DIRAS2, TAB2, TINAGL1, GZMB, IL17F, PLD4, SUB1, SLAMF8, PLAUR, DERL3, ARAP2, EYA2, C2, UFC1, CRIP3, P2RY8, PGRMC1, CBLC, PACSIN1, ATP2C2, DTX1, ISM1, CADM1, LRP11, BCAR3, SLCO4A1, C3AR1, SNRPF, MRAS, CARD9, CLCN7, SEMA4F, PTPN6, TLR9, BEGAIN, THBS1, RHOBTB2, LIPA, MYBL2, WDFY4, TNFSF10, FBN1, FSCN1, CD151, ZBTB44, RAI14, TUBB4A, PNPLA7, PDLIM2, OSBPL6, THEMIS2, PSPH, CDC25A, ADHFE1, CFD, TIE1, DPM3, RRM2, IFIT1, ITGAD, RPS29, DNPH1, CD1D, TPT1, SLC9B2, ENPP1, PRAG1, POLD4, SLC37A2, PHACTR1, LTBP1, LYZ, PRSS50, ZBTB32, ZNF462, THSD1, NUCB2, MYBL1, ANO6, TNFRSF8, SEMA7A, CSF2RB, SNAI1, PLA2G7, TUBA1C, ARL11, GATA3, DDIT4, SNX18, FRMD4A, TNFRSF21, HTRA1, C21orf91, DDR1, INSYN1, SPON2, TMEM160, TMEM158, CXCR3, RPL36, CD180, PPARGC1B, DUSP2, CCND1, DTL, CLDN1, TMEM50B, TLR10, NCK1

Column: Table_2.XLS-unstimulated_bTB_PCR-N_vs_HC-Unnamed_6
Caption: (fold-change >1.5 or <0.67; q < 0.05) (all of the DEGs are listed in **Supplementary Tables 2**)  Click here for additional data file
Genes (309): RTP4, HERC6, HPGD, JAM3, HMOX1, VNN2, ECM1, BLVRA, IL13, PTPN9, CTSF, PLCD1, FES, TCN2, DPYSL2, C1QA, GPAT3, SELENON, SORT1, SLC49A3, GBP6, GBP5, KLK1, TNFAIP2, CXCR5, IL2RA, FCGRT, AMT, NELL2, SUB1, FGL2, PLXND1, CFP, HLA-DQA2, KYNU, NAPRT, MRC1, IFIH1, DOCK1, CDC42BPG, GDPD3, HSF4, PADI4, ABCA3, NUDCD1, NMB, FBXW5, CAPG, GK, PLXDC2, TYROBP, PAM, IL17A, ACVR2B, NRP2, NRP1, MAFB, FCGR1A, ACP2, ALDH3B1, NDFIP2, CRYL1, ADORA2A, ARHGAP24, CARD9, NACC2, RGL1, BGN, CD163, NAGK, LRRC25, SEPTIN5, CFD, GOLM1, PPA1, DOK2, STAG3, C5AR2, CDK17, FCER1G, SSH3, SEMA4F, MTHFD2, LRP1, MYBL1, LHFPL2, MCOLN1, CXCL2, CD63, PAPSS2, SLC15A3, LMNA, GBP4, FOLR2, ABCA1, ITGAM, NINJ1, MMP14, PLD3, PNPLA7, CHI3L1, EPSTI1, KCNT1, DERL3, RAPH1, ACVRL1, VCAN, MEIS3, BNIP3, ARHGAP21, RADX, ABCA7, NAGA, FOS, NXT2, PARP3, THBS1, PDXK, SLC2A8, DGAT1, CTSC, SLC35F6, DAB2, EDNRB, RELT, CLEC12A, PKN3, HERC5, CLCN7, IFIT2, ECSCR, ASPHD2, TSPAN11, ADAMTS10, ARAP2, SLC13A3, ACO1, CTSH, TNFRSF1A, CSTB, GAB1, TOR4A, AMPD3, CTNND1, F13A1, RGL2, SNX24, SLC8B1, MAOA, HTR7, XDH, CLN3, CSF1R, SIRPA, CDC42EP2, ERMARD, UAP1L1, FABP3, CPNE7, RASGRP4, MZB1, TNFSF10, TGFBI, PALM2AKAP2, HLA-DQB1, CNDP2, SNAI1, LTBP4, CD9, ZFAND2A, NQO2, MPP7, RSAD2, AVPI1, MPZL1, VXN, ATAD1, VWF, IL17F, PLOD1, NR1H3, ERAP1, FAS, MERTK, LTA, ARHGEF11, DPP7, STAB1, RAB7B, LRRC71, LPCAT2, EMILIN2, ADAM8, GGT5, NPL, CAMK1G, ZNF276, SAMSN1, IFNG, MX1, PPP1R3C, BLVRB, HTRA1, IFI44, PLCB3, LAT2, CREG1, IGF1R, EDN1, GAS2L1, TCIRG1, ENPP2, INHBA, TMEM25, EHBP1L1, ERLIN2, TMEM51, LYZ, CCR1, NFAM1, DCBLD1, MORN3, PTAFR, RBPMS, AQP9, GBP1, IER5L, KRTCAP3, IL17RC, MMP19, SLC31A2, RIGI, GBP2, CMKLR1, ACSL6, SH3BP2, EPB41L3, PDE7B, PF4, GBP3, DDX19B, ADAMTS2, CSF2, SLC11A1, RAB3IL1, CCT6A, IL1R2, SORBS3, IL22, HBD, IFIT1, LTBR, LIF, SEMA4C, MRAS, P3H1, DOK3, GPNMB, CYP27A1, MAP3K8, CTSL, DLC1, ABCB6, OAS1, SPI1, CD36, MX2, SCAMP5, PGD, IFIT3, CD69, CXCL10, THEMIS2, MXD1, RGS1, SLC37A2, DLEC1, CTSK, C1QC, ISG15, ASRGL1, C5AR1, SLC7A7, CLEC4G, DDIT4, OSBPL1A, TMEM145, DUSP6, IFIT5, PDK4, SDSL, LILRB5, DUSP1, CLDN3, TLR4, WDFY3, EHD4, IGFLR1, STX1A, RADIL, RMI2, IGSF8, P2RY6, FUNDC1, MYBPH, PILRA, CYP1A1, SAA1, GUCY1B1

Column: Table_2.XLS-unstimulated_bTB_PCR-P_vs_-N-Unnamed_6
Caption: (fold-change >1.5 or <0.67; q < 0.05) (all of the DEGs are listed in **Supplementary Tables 2**)  Click here for additional data file
Genes (180): CCR4, CHI3L1, A2M, GAS6, BCAR3, SOX13, PDGFRB, SLC39A8, MMP19, LAMA4, LILRB5, LYZ, PLXNB1, TYROBP, FOLR2, PLAUR, PAM, ULBP3, TREM2, TARP, ELL3, ARHGEF10L, MS4A1, ASS1, ARHGAP24, ZBTB32, OGN, S100A13, FCN1, C1QC, MXD1, TNFAIP2, FCER1G, RPS29, PLXNA2, AQP9, UHRF1, CTSK, SDF2L1, DLL4, CD163, PDE1B, MPZL1, SEL1L3, C1QB, PLXDC2, CD14, SPON2, H2BC13, NFAM1, HBEGF, FCRL5, ZNF462, RMI2, PDK4, HMOX1, LAPTM4A, TSPAN11, CD63, SLC31A2, CR2, AIF1, C2, MEFV, DUSP6, TNS3, CFP, NACC2, TNFRSF8, TLR4, ZFYVE21, CREB3L1, PLXND1, IL17F, CXCR5, CFD, LTBP4, GGT5, IL17RC, CD180, ITGAD, MRC1, IL9R, L1CAM, DIRAS2, TFRC, CREG1, SNX24, ENPP1, INHBA, RNF224, C5AR1, LRRC25, JAM3, GSDME, ADAM8, GAS2L1, PACSIN1, CD36, CCND1, NELL2, P2RY6, PLD3, CPNE2, RAB3IL1, TBC1D8, CD9, ASRGL1, KLK1, NOD1, CXCR3, MIF, SLC45A3, SAA1, CLEC4G, SEMA4C, SLC20A2, CMKLR1, MX2, BLVRB, CDIP1, NAPRT, TIMP1, SLC12A7, CD22, SLC9B2, ATP5IF1, FOS, CYP3A4, CSF1R, FAM20C, PLA2G7, FGL2, MCM2, MYO1B, SDSL, TINAGL1, MAOA, VWF, TREM1, GAPT, COL1A2, NRN1, MAFB, TDRD9, TMEM160, FGD2, TNFRSF9, LIPA, CCDC80, AP2S1, DHRS4, DTL, DTX1, FCGR1A, ENPP2, CXCL9, SERPINB9, SLC13A3, TNFRSF4, FCRLA, LTB4R, IL12RB2, CADM1, C3AR1, SPP1, EDNRB, SDS, SOX4, TIE1, CD151, CLEC12A, NPL, FCRL3, DLL1, TGFBI, TLR9, TLR10, RADIL, NIBAN2
